Gene lists read by software from the paper's tables and supplementary files (Rummagene). Names were converted to human gene symbols, whatever the organism studied; row order is not kept.

Genes (452): DDX20 SMOX PSMD10 FGF5 SUGT1 COMT CGAS FGFR2 CXCL12 H2BC11 H3C14 COL9A2 CAMK4 MAPK8 RAB38 HNRNPA1 RPS27A FGFR3 GSTO1 CFL1 PRKAA1 KLF4 KPNA2 RHCG GJA5 FGF19 TAS2R30 RPL28 PATJ H4C6 RAB6A PSMA2 PIN1 ARAF PUDP PPP3CB CLTA RBPJ GNGT2 AP1M1 AREG RHOA ARFGEF2 GSTM5 HDAC1 CHST3 LIPI AAAS TUBA4A TRIM3 AGRN KLC1 MAP2K6 UBA52 CYP7B1 PSMA6 CUL4A USP11 IQGAP1 H2AX AP3B1 CNTNAP1 UBE2N GABARAP NCSTN USO1 FGF23 TACO1 BECN1 CBX4 COX6A1 NR1D1 TUBGCP6 ADAMTS4 PIK3CA NCF2 UPF3B YEATS4 PSMC1 CASK IRS2 GPR143 KIF2A FN1 GPC1 CYP2E1 ITPR2 PAPSS1 RRAGD CGB5 C3AR1 PRKAG2 RGMB HLA-C IRF4 ITGA1 RPL36 ANAPC15 H3-4 P4HA3 COL5A1 KCNK16 POLR2L PREX1 ICOSLG NOX5 NPL NDUFS5 WNT1 ACACA PSMD4 APOA1 GATAD2A SPTAN1 RGS19 FGFR1 CCNE2 GCNT3 SDC3 COL27A1 FURIN ACAD11 POLR1G HMGCR PSMD9 SMARCB1 COPS7A NRG4 PSMA8 FGF18 ELMO1 RAB6B CDK9 RXRA XCR1 MMP14 CYP4A22 MATN3 PSMC3IP COX4I1 PER2 PCNA CRK LHX2 TUBA1B NUP50 SLC8A2 PTPN11 ELK1 PSMC2 SUZ12 SNRPD1 HSPH1 GABBR1 PSMD5 GBA1 BMP10 H2AC18 GGPS1 DHX38 TTLL13 CERS6 SHARPIN PSMA4 LIN7B CHST11 PDK1 COQ5 SMAD2 HERC2 GLI3 PSMD14 VEGFA INPP5D ATP10D RPL18A HEY2 AIFM2 GP1BB ITGB5 MTMR3 FAU FGF16 RFC4 ERAL1 NFKB1 CYP3A4 STAM RASA2 RGS6 H4C15 H2BC5 CNOT8 RPL21 GNAI1 FGF1 PSME3 GMPPA CDH9 KLHL20 PRKCA ITPR1 DCLRE1A CBX5 TRIM27 NFYB NEIL1 PF4V1 COG4 NCOR2 SQLE LRRTM1 ADAM17 POLR2H SHC1 CDC16 HAUS8 NUP58 TAB2 GNG7 UBA6 PSMF1 PSMB6 IFT74 POLE4 PSMC6 PSMA5 NEDD4L COPB1 POLR2K RPP38 DRD1 GSTP1 GNG5 ODF2 KIF5A PIK3R2 CSNK2A1 NUP93 GSPT1 PSMD3 ATP6V1G1 RAB33B ATP6V1F CHD1L TTC8 MRE11 ULBP1 BABAM2 SLC7A8 INTS12 SNW1 RIPK1 DYNLT5 NCK1 UBE2T APLP2 GNPDA1 EREG LCN15 TUBA3D PSMB2 F5 NPLOC4 BDKRB1 TOP3A RPS6KA1 CDKN2A ATR SLCO1B3 NDST2 ADCY2 PTCRA ARRB1 CEP76 PSME1 CSNK2A2 RAC1 TSHB CNOT11 PRKAR1A CASP3 PSMD11 SLC7A9 H2BC1 B4GALT4 CSNK1G2 NUP98 ADAT2 CTNNBIP1 ADH1A H2AC25 H4C12 UBC CHMP2A TUBB2A BNIP1 H3-3A CLDN12 MCOLN1 TUBA1C SLC38A1 GNAS PTPMT1 SEM1 ITSN1 RPA3 TP53 MAML2 DEFB113 OTUD7B PSMA7 CBX8 ARHGEF9 CREB1 PSMB5 POM121C KDELR3 BLM HRAS TAB1 ATP1A1 PPP2CA MAPKAPK3 CAMP SPTB NR2F6 PDZD11 NFKBIA PFKFB2 FGA ARSI PF4 YKT6 IFT52 NRP2 SCN11A B9D2 PSMB7 HCN4 HEBP2 SEL1L MSX2 H2AC6 WASF3 SDC4 H2AJ PSMA1 BAP1 BCL6 MIF ZP4 TPTE2 MCM4 ARPC3 PPP1R14A PSMC5 PPP1R12B WAPL RAD9B UBE2M DEFB107B ERCC4 MFAP5 FGF2 ATM MMP3 NOTCH1 CDKN1A NUP205 HSP90AA1 SLC17A3 PIGM SYDE1 ARHGEF10 COPS8 MED10 SLC25A4 CACNG7 H2BC13 POLR2D PROS1 FGF17 EP300 COL4A1 PPP2R5D NRG1 KIF18A NHP2 NRAS DDB1 C1GALT1C1 PPFIA2 SET GTF2A2 H2BC12 HEXB POLA1 CCNA1 RANGAP1 GRIN3A OR2D2 ARHGEF19 H2AC20 ACTG1 PI4K2A H2AC17 MASTL ABCE1 RCOR1 NUP35 PRELID1 RPA1 SPTBN4 RNF185 HACE1 PPP1CB ECH1 RRAGB AKR1B1 AKR1C1 DCAF11 FPR1 DDX39A ACSL3 POLE CYB5R3 KCNA4 VIPR1 KPNA7 DUSP3 NELFA CDK2 UBB IDH1 AKT1S1 RAB19 CENPO TMEM129 CSNK2B AGO4 PPP2R1A TLN1 CTNNB1 CDC23 SFTPD RPS6 SHPRH KCNQ2 STC2 ECE1 MTOR
Column: medi-104-e44002-s001.xlsx-Supplementary_table_6-Gene_37

Genes (449): PSMA6 SLC39A6 PSMD11 SCO1 RHOBTB3 UBB MEF2A GABPA PPARA TUBA4A AP2S1 CCL1 PSMD9 ARHGEF11 ITGB3 ATP5F1A PRKCZ VCP PIAS4 UBE2V2 BMAL1 MSTN PSMD4 HIP1R ABCC3 PSME3 CSNK2A1 DAP3 RPL27 DNA2 SERPINB1 CLDN10 PMM1 ROCK1 FGF16 THEM4 C1QB LSS FRS2 RPA1 ABCC2 PIAS1 PTEN H2AZ1 RAB33B SGTA WDR19 KCNG2 RPL5 DCTN6 AKAP9 UBA52 EHMT1 MPRIP RAB27A TAS2R31 UBE2A SLC35C1 ISG15 IFI27 FGD2 PRKACB CUX1 PSMD7 NRG1 DVL1 POLR2C MBTPS1 TNRC6B NDC80 GNAT3 KPNA4 TRPM7 RANBP2 FARSA F11R GEMIN7 TCF7L1 FOXO3 GSTA2 H4C8 GOLIM4 RPS27A CTSC USP8 AKR1C3 CCL19 TMPO COL4A2 POLR2G HBA2 NUP205 HERC5 TBCC PRKX POMC PDLIM5 SLC25A16 PTGR1 EARS2 USF2 CDK5RAP2 CYP3A7 FBXL18 GNB2 RAB3GAP1 CAMK2G ATP5F1D PSMD6 PARP1 FBLN2 ADORA2A UIMC1 PIK3C2B HAT1 EIF4A3 FGF7 PDE1B MED6 LGALS9 PSME2 DDX49 GRP IQGAP1 CAMK2D YWHAZ HNF4G EIF2AK2 RGS1 SEM1 PDE1C H2BC21 NID1 BRPF3 KLK2 CLTA CENPP COX7B TSG101 WNK4 NRG2 PSMB7 NOD1 PHF20 HRH3 KAT2B LHB DEFB110 ARSH POLE STIP1 RPA2 UBC ATG14 EXOSC8 RPL19 PDCD11 FGB CREB1 RGS7 HCK TAF7 UBE2L6 NR5A2 TTLL3 DUSP4 SCN9A MAP2K7 HSBP1 PPP2R5C GJA4 CDK8 SEH1L PAK3 SRSF6 SRC LIN7C PIAS3 RAB3IP FMOD FGF2 RAD51C PSMB2 LAGE3 OMA1 MAPKAP1 NUP210 ADAMTS17 SOX2 CHRM5 TAF4B RHOA PLCG1 SSRP1 NINL CCNA1 RFC3 WDR3 MED17 AGO1 PITPNM1 PDGFRB NCK1 ADAMTSL2 CDK4 SEC24B CRADD TUBB1 PSMA1 LAMB3 MCF2L SLC16A8 SRSF5 MOV10 FANCG PNPLA3 NUP153 AGRN SLBP B4GALNT1 SDC2 CCT2 KCNH5 PHF19 PSMB6 CD3G MTERF1 CBX4 POLD1 PRKACA AVPR2 BCAN SUMO1 KNG1 PARG BRS3 STIM1 ITPR3 ADAM17 H3C13 LMNA RMI1 UCK1 ACTR8 IKBKG ST6GALNAC4 RAB35 TCEA1 TUBB6 RAB41 DUSP8 DERL2 CHD3 TGIF1 SHC1 HSPA8 ASAH2 STAT6 PIK3R2 ATF2 SEC23IP BTG2 KRAS ARHGEF28 RPLP1 NUP188 GP1BB PSMB4 H2AC18 BCL10 CSNK1A1 EFNA1 MAML2 MRTFA SPARC ADCY6 ARAF RAD17 VNN1 TRIM29 BRAF SERPINB3 COL6A3 RHAG ADGRE2 ITGB4 MUC7 HDAC10 YY1 NOD2 EIF4E GP6 GRB2 EIF4A2 H2BC14 DST INO80 VAV3 NFKB1 RACK1 PPP2CA H3C14 NDUFB5 B4GALT1 RPL23 SIGLEC14 RSPO4 GATAD2B COL13A1 CACNG4 EFNB2 NFATC1 ST8SIA6 ARID2 FFAR1 GRK4 NTRK3 CELA2A NABP2 SPTLC3 ARHGEF39 OR4D6 POLR2D PSMD3 PRKAG2 SDC4 LHX3 NUP155 MCM8 SEC13 CCNB1 TUBG1 GRIN2D PSMA2 H4C14 PLOD2 BRF1 COL4A5 MAP2K6 FES ATM PSMB5 SKP1 AGPAT1 PPARD NUP62 ACTR10 CACNA1A EXOSC9 ACSS2 AAAS HMG20B CNTN4 SLC16A10 TREML2 CDH6 SLC40A1 NUP107 CCL22 SCN1B SHTN1 PLOD1 MAPK8 IL1A PTGES3 PIK3CB CBLIF AP3M1 CGB8 MAPKAPK3 DSEL CEP250 MAPK1 ARHGEF18 EIF4G2 PEX5 MYL5 SPON2 TUBB2B SELPLG ITPR2 CCR9 FHL2 SPRY2 POLR2K CLTC RAD23A EP300 IGFBP7 CKS1B H1-4 FEN1 LAMTOR5 AZIN2 MYC FGF17 COL26A1 KCNB2 NCBP1 APH1A PSMF1 SLC16A1 MAPKAPK2 CD72 OCLN TGFA PDCD4 VAMP8 PRLHR CEP192 CYP8B1 SYNJ1 GK3 ATP6V1E1 PRELP HUWE1 RFX6 DDR2 TWIST1 UCHL5 H2BC5 RACGAP1 H2BC15 AQP2 GSTM3 RNF168 AKT1S1 GRIA3 CNOT9 PDLIM7 CLTCL1 PSMD5 EHD1 PSMA3 GSTZ1 BAX LEAP2 TUBGCP2 H4C15 H3C6 HNRNPK INPP5D ABCD4 PITPNA MTA1 NDUFA3 TUBA4B PSMA8 H2AC6
Column: medi-104-e44002-s001.xlsx-Supplementary_table_6-Gene_38

Genes (433): ACADM POLR3C SPTB PSMA7 DCTN4 MAML1 NUP37 CGA TRIAP1 PCLAF RXRA GNG2 TIMM44 IRS1 CSF1 TBC1D10C BET1L ACIN1 ADAMTS13 NLRC5 FTSJ3 WWP1 WRAP53 VNN2 POLD3 AR GBF1 NDUFAF1 PDHA2 STAT6 H4C14 ABHD4 SAP18 COX16 GNPNAT1 ADH4 MAP3K8 LCN12 KCNJ4 SNRPG COPB1 EP300 RAB3IP PSMC2 EVA1A SHC1 IRF2 GNS FGF4 GTF2A2 CTLA4 GDI2 THEM4 UBB HDAC3 SEC13 XPO1 CPSF2 RPS6KA1 ADAMTS3 CAPZA1 ATM POMC RPS10 EXOSC9 CYP11B1 SCLY NCBP1 DNM1 UBE2E1 HS3ST2 EGF CAMK2G SPHK1 TAS2R38 BEST3 GABARAPL1 UBE2D1 APBB1 NLGN4Y LAMTOR1 GNG10 H2AC20 DDX17 PRKACB DYNC1I2 PRSS8 CLIP3 PPM1F PSMC1 TOMM70 COL2A1 DCTN3 SRY CHUK H4C13 ADRA2B ATP6V1H MAP2K6 KCNK6 RIN2 GNAI3 TSEN2 PTPN6 RANBP2 CDC5L PSME3 NDUFA2 CNOT11 EME1 KRAS PSME4 PSMD10 KMT2D CLTC KLHDC3 AURKA GUSB TIAM2 BGLAP SYVN1 PSMD5 MMP9 SPRED1 ADCY8 PRKCE VAV3 CSPG4 MCM3 STAG1 AMPD3 MAP3K11 TUBB4B PAPSS2 HNRNPDL RPLP0 SEPTIN7 DYNLL1 MTX2 SLC9A1 JAK2 PTPRF AGRN GNGT1 PABPC1 AKR1C3 STRADA EIF4A2 MTFMT MAML3 ARPC4 SUMO3 COL6A3 PGF CHEK1 SCN4B FLG ATP6V1D PTGDS NLRC3 COL4A6 IFT122 SBF2 PSMD8 PSMB4 LCK PSMB2 C8B IL17RB SHC2 CLDN14 GM2A HPGDS PIAS4 PSMC6 MUCL1 TALDO1 SEMA6D FNTA PSMD3 RTF1 RBM28 POLR2B ARRB1 PPP6R3 CCNA1 NSD2 ST3GAL3 H2BC12L ADRB3 ATP6V1C2 TRAPPC13 PPP3CB PPARGC1B TMEM126B PSMB7 ZNF385A ANAPC11 SEM1 TUBA4B SPTA1 KPNB1 PSMA1 KNG1 UBE2K PSMA5 PTGIS AKAP5 HAUS8 CASP7 GSS DPM2 RPA1 PABPN1 ELP3 NFKB1 COG5 KL H2BC13 H3-3B HCRTR1 TYW1 PLEKHA5 PPA1 GTF2F1 BMI1 SPON1 ELOB DEFB121 PRKCZ CCR8 CTSD ROCK1 DNAJA1 NRAS FDPS DEFB116 SLC14A1 ARHGAP35 KGD4 LRP4 H2AC18 H2BC5 WASF2 LOXL2 SKIC2 RPA2 MCM10 TUBA4A GNG12 H3C15 HBA1 FUOM CDH24 POLR2L BHLHE40 RAB8A APH1B NNT MMP7 EXOC6 SPRY1 PDE1A SETD2 OMG SLC4A9 RP2 PIK3C3 POLR1C POLD4 NUP155 ISG15 RFC3 ZNF473 CAPZA3 DUSP4 DEFA5 SUFU AHCYL1 WDR18 POLR2D POLRMT PSMD11 C1QA TUBB3 KSR1 POM121C ATF2 RAB3C INO80D DHX37 ARPC1B AP3B1 CLDN16 PSME2 MTF1 SPTBN1 CENPA GTF2H4 SLC5A1 CCNG2 THG1L TUBB1 CD86 UGT2A3 LMAN1L RAD51B CD177 PSMD6 CHST4 TUBA1B UBC NTSR1 H2AZ2 GRIK5 AJUBA ATF1 CAMK4 CUL2 NR1H3 RGS17 PSMA8 POLR2A ITGA7 PPY PSMD4 NUP107 GNA11 GNG13 MTA2 OASL E2F5 PRKCG NUDT4 KCNA10 EPS15L1 RAC1 CUL3 GCLM ODF2 REEP1 CD36 H2BC1 PRKAR1B MAX PFN1 TUBB4A PPP2CA CNTN5 GINS1 AXIN1 PSMD14 ITGA2 PSMD9 RNASE1 PLA2G4B CLTB NUP98 CDC25C PIK3CD PDE1B COL1A1 MAPK10 PIK3CA FBN1 SLC27A2 PML SEC61G H2AX RPS24 SNRNP48 PIWIL1 CD80 CTSS CLEC5A NUP153 MDM2 PTPN13 AOC3 KIF26B SP1 H2AC19 ITGA4 RPS4Y1 GNG7 PRKCA WDR5 CHKA GZMB PSMC5 HES1 H3C13 CACNG1 NRG2 DLG1 PSMF1 SKP1 CYBA CHN2 H2BC11 TGIF2 NUP35 COPS6 TOPORS ITGAE COPS7A DSCAML1 SRC OR51E2 SMPD2 JAG2 H2AZ1 ELOC RNF144A KCNH8 NFATC2 CCL17 RBBP4 UBA52 SNAPIN GNG4 RBL2 SH2B3 PPP2R5D FGF20 CDK7 DNMT3A PSMC3 SLC6A1 BABAM1 GTF2F2 HTR2A NUP85
Column: medi-104-e44002-s001.xlsx-Supplementary_table_6-Gene_39

Genes (429): AVP CAV2 PSMD4 PPP2R5B PCNA PSME3 KRAS NUS1 B4GALT7 AOC2 ERP44 E2F3 RASAL2 PSMA6 TRPV5 UTP14A OR51B5 FOLR1 SMPD4 UGT2B28 LYPD1 ACER2 NELFB RASGRF1 NPC1 H2AC19 KCNQ3 FXYD4 ARHGAP21 THRAP3 PSMB7 ADAM10 H4C12 DERL3 FRS2 SYN2 PSMD10 CAPZB ANAPC5 SNRPG APOA1 HAUS2 SLN ELP2 EIF3J MLH3 KIF2A RXRB CLOCK TERF2 RNASEL MOCS3 ADAMTS9 ALYREF CXCR2 CHEK1 PFKFB4 PPFIA4 PPP2CB GTF2H2 STAG2 EXOC5 EP400 CHST3 SKP1 FN1 CLTA ICOS OPN1SW BRCC3 ARRB2 FDXR ITGB3 NCSTN AKR1C1 KLC3 ATP5MC1 TXN DAXX CSNK2A1 SMAD4 PSMC3 NCOR2 H2BC15 ERCC2 CSNK2B KIF1C EGF MAPKAPK3 PRKAG2 CACNB2 CCNB2 ONECUT3 IARS1 RAD51D SMARCA5 S100B SETD1A USP10 CUBN PPP4C COG6 SHC1 CRK SUMO2 H2AC7 PSMB4 RPS27A TIMMDC1 IL33R TERF1 APP ANAPC11 ABCC5 YWHAB ARF1 CYP27A1 GINS1 ADAMTS18 COP1 CENPM HPGD ITGB3BP SIN3A H3-3A TFDP1 SETD3 SH3GL3 SLC13A5 PLCB3 ITPR3 SUCLG1 ARPC1A SCO1 XRCC5 TIMM50 TNF NOX4 TOPBP1 PSMF1 CADM3 RPS15A BCL2L11 CNIH1 ATF1 RFC5 COG1 HRG PICK1 PIK3R1 BCL2L1 PRKCG GNRHR NRAS CFP YES1 PBX1 MDM2 PRKAB2 C8G UPF3B PTPN6 COL11A2 SSR1 GNG13 CSTF1 NUP188 DOK6 KDM6A RAB6B VKORC1L1 STAT5B CBX3 EXOSC3 MYH10 TRPC4AP RPL3L MKRN1 SMAD9 NUP155 HDAC1 IL17C PSMD11 MLNR AP2A1 H2BC21 B3GALT6 COL16A1 CNOT3 POLK ITGA4 NUP93 PSMD1 RPS6KA1 AKT1 ADCY5 MAP2K7 REEP6 CACNA1H FBXW7 OTULIN IL1A ROCK2 TUBB3 GLB1 SLC5A7 PHC2 PIK3CA EP300 CALM1 ERCC3 CHPT1 KIR2DS5 PSMC2 GJB3 HDAC9 HAUS8 CSNK2A2 SOCS1 PSMD6 TUBB8 VAV2 GEMIN6 ALG10 FGF3 RANGRF MAPK8 MEN1 CDK4 ESR2 NUP88 DGKA ADAM17 DEFA4 RPRD1A ANAPC10 CDH11 CD160 SMC1A KLHL42 MTMR14 PTK2 PSAP PIK3C3 FAS H2AB1 TBL1XR1 TUBA4A ZRSR2 CREB1 SLC12A7 PPP2R5A HNRNPM DEFB134 MOV10 LAMTOR5 PSMD3 H3C15 E2F7 IFT38 FGD4 CCRL2 H4C8 GTF2B PSMA3 NT5E RUNX2 SPTBN1 RAB6A UBA52 RPL23 CSNK1D SLC5A4 AHCY RUVBL1 RPL36 CP H2AC13 RAB39A H2AJ HRAS PAK2 TUBA1A MUC13 POLR2K PSMD7 CDC20 FGFR4 NFKB1 HSPA2 OAS3 PSMD14 KIF20A MSMO1 POLR2L IP6K1 PPP2CA ARF3 APOD KCNH1 H3C11 AGT H3-4 TUBG1 DCTN2 NUP85 QTRT1 PHYH LRPPRC ARF4 DLD PPP2R5C BCL9L NDUFA11 DDB1 MAP1LC3B FRS3 COL4A2 INO80B CCNH RAB3GAP1 UBB TNFRSF10D KLC1 PTPN11 STAG1 AQP4 NUP214 TOMM40 USP2 HBEGF PSMB6 CACNB4 PLA2G4A AURKB ADCY9 PKP4 DEFB115 NR0B1 THPO COL6A3 NCOA6 UBE2D2 MTA2 NUP153 THBS1 IRF8 EIF4A1 H2AC20 FZD7 CTNNB1 GNG2 GNG4 OAZ3 CRTC2 PHC3 SEMA7A HRH1 FGD3 PSMB2 YWHAG SAMM50 XIAP ABI1 HELZ2 TUBB2A PSMB5 NUP50 STAT2 TUBA3D RAD51AP1 POM121 RPA3 PTK2B PDS5B GNG11 COL26A1 DDHD1 NUDT12 EXTL2 MRPL44 RASGRP2 EGLN3 KCNK10 ATP11B UBE2D3 DAB2IP POLR2A POLR1D TNRC6C TUBAL3 MRPL18 NUP205 ADAT1 H3C8 NEDD8 ANAPC15 ITCH TAF9B GOSR2 MMP8 PMVK PSMC6 PIK3CD SMO ROCK1 PSMA7 H2BC5 NUP98 SBF2 RPL28 H2AX TBC1D8B EEFSEC SEM1 KIF15 UTP6 GRM5 LOC102723407 GPC2 AGO2 JAK1 FLRT3 MFAP4 MAG COL1A2 GPS1 CDK5RAP2 ANAPC4
Column: medi-104-e44002-s001.xlsx-Supplementary_table_6-Gene_40

Genes (426): NHEJ1 PPP2R5B SIRT3 NGF ITGA7 WDR43 ACTN2 ACSS2 RPTOR DGKH EPHB3 SGK2 PRKD1 LYPD6B MYB SKP1 PHB1 KAT2B STAG3 TLE1 SORT1 DNAJC5 ELK1 RFC3 TAAR9 STAT1 BAG2 HIF1A FGFBP1 SPP1 PSMC2 PSMA7 CYP2J2 FAAH2 HDAC11 RPS2 RRM2B GLTP LDLR RAB39B SEM1 TUBB2B LARS1 VAV1 RAB13 NPHS2 RPL19 COG7 RANGAP1 RANBP2 ARHGEF6 PSMD11 RUNX1 H2BC15 SLC2A1 ACVR2A CAV1 SLC2A3 GPC5 IFT27 TSPAN33 RIPK3 SLC16A3 CEACAM6 NSL1 DEFA6 CCL13 NCOA3 H2AC7 RPL27 FIP1L1 TRPC7 CPNE6 KIF21B SUMO3 YWHAQ H2BC11 CANX AKAP9 PSMB4 PROKR2 DCTN3 DUSP4 OR51I1 PSMC3 NMU ABRAXAS1 MARK3 TAF1 H2BC26 KPNB1 RBBP7 CHD4 GNG5 PSMB7 NUP160 ANAPC5 E2F4 ERLIN2 IKZF1 SLC28A3 RPS27A STX10 FGF7 OAS2 STAT5B PSMF1 TGS1 MCM4 MAPRE1 PRKAA1 NKIRAS2 XRCC2 CTSB ADRA2A CHPF EPHB2 TFB2M PRPF6 HRAS H4C15 POU2F1 NUP214 L3MBTL2 PRKAR1B CPT1B GNAT3 BIRC5 MAN2A2 COX16 XRCC5 RNF20 COL6A3 TAX1BP1 POU2F2 ACTR2 COL5A2 TNFSF4 TRIM33 CENPC SRC ATP6V1B2 BCL2 ANAPC16 CD19 ARL13B KIF1A AKT3 PAK5 SST NRP2 PMPCB OBSCN LPCAT3 ALDOB TEX15 H2AC20 SIAH2 USP15 H2BC13 PSME2 EIF3E RPL34 ARHGEF17 FZD1 GALNT1 SLC4A3 RAPGEF4 PHLPP1 FLRT1 PPP2R5C NLGN1 HUS1 MVD PEX14 PSMA3 ACAD9 NKX3-2 UBB OMD RPL35 PSMD10 PRKACB CTSL H3C13 PSMA5 NUP85 CCR2 TPX2 COL1A2 ANXA2 POLR2H COPZ1 TUBA8 H2BC5 ZFPM1 CNKSR1 RIF1 DEFB135 POLR2K E2F1 PAOX GNB2 NUP210 MED28 STRN GNG3 GTF2H5 SHC1 SUPT5H ADRM1 PSMC1 SMARCB1 ELOC PIK3C3 PSMD14 SLC25A12 NEU4 IGFBP2 CNIH3 CD3G DENND4C ULK1 SLC8A3 CLDN1 STAT3 CBX2 TPMT KIF6 GRB14 PILRB ANO2 AKR1C3 PSMB2 SLC1A7 ST3GAL2 SLC5A1 UBE2V2 ARHGEF4 CENPA KCNN3 CLOCK POLR2I MAML2 MINK1 PIK3C2G RRAGA MND1 PSMB6 TUBB6 PRKAR2A GTF2F2 GMNN IFNB1 UBA3 PSMA1 RPL28 IWS1 PSME1 CRCP CYP4A22 ACBD5 COL3A1 SEH1L GRIN2B H2AC21 MAP3K8 KPNA5 PRKCQ ACTR1A CCP110 CLTCL1 LRP10 ATF1 LMNA CDC42 ANAPC11 WNT5A POM121 H4C12 LSM6 THADA CAMK2D RICTOR MED4 MAP3K7 SEC13 PSMD6 XYLB CDK1 ITGA11 SCN5A EIF2S2 DEFB130A EHMT2 GTF2H4 INS BTC ST14 PCCB INPPL1 GATA4 ERBB2 TUBA1C DFFB TNF PLCB1 VARS1 MAPK1 PFN1 RANBP10 CAMK2B H2AB1 NDUFA9 RING1 TLN1 FN1 TUBG1 NR4A1 TNFRSF10C RASA1 PSMA6 POLE4 PIK3CA PRKCD GJB5 PSMD7 SBSPON RARG H2BC12L CDKN1B SFN MAPK3 LYN AP1S3 MRPS9 GNG11 APBA1 CYB5B NUP42 HMMR GNGT1 H2BC21 EIF4E2 ST8SIA2 RFC4 IL23R FGF19 ADAT3 PSMA2 GALNTL6 KLB ATF2 MAT2B H4C8 CUL1 GTF2A2 RNF152 LTBP3 APH1B PSMD2 KCND2 SYT2 ODF2 ATP2B2 CDH13 FGF20 CHCHD4 THRAP3 ESR2 MTRR PYCARD H2AC11 GCG KMT2C HS6ST2 CDK2 SHANK3 NFKBIE PSMA8 NUP107 POLE RPS14 YBX1 AGO3 SF3B5 RPGRIP1L HEXA CHMP2A GOSR1 TUBB8 ATP2A2 UBC FGFR4 NFKB1 NAPG ACTG1 BIRC3 IL10RB CREB1 GRB2 MAPK10 UBA52 PDP1 CACNB3 H3C1 MTA1 CDC14A NUDT15 FGFR3 POLR2E H2BC14 RFC5 TPP1 NDUFS7 UBE2D4 POLE3 CCNA2 ERCC5 PSMD8 SREBF2 PSMD9 PSMC5 EPO RORA H3-3B
Column: medi-104-e44002-s001.xlsx-Supplementary_table_6-Gene_41

Genes (423): INPP5J RPL19 PSMD4 TCHH HSPA9 MYL9 SLCO4A1 FN1 H2AX NDC80 LIG1 GRIN2B ATP5MC2 CCL5 H2AC6 RPS4Y1 BBS1 RAC2 HAUS2 ARHGDIB TUBA3E PRKCI FCHO1 RAB8B BIRC2 MEF2A CAPZA3 HDAC1 AREG MAML1 GIT1 POLR3D GHRH TNRC6C HSD17B1 MAPK3 GNG12 RAD9B POLH SUMO1 GAL PPARGC1A RPS11 PSMD13 ATP6V1G1 ARHGEF39 CYP27A1 GOT1 RDH14 EP300 COL15A1 AP4B1 ITPR2 CDK5RAP2 ADCY2 RBBP4 CCKBR MMP10 CLTA PPP2R2A BCHE TIAM1 PLA2G6 RAB32 DEFB1 SRC SKIC8 TGOLN2 NUP43 NUP160 PSMA1 HDAC3 PTK6 KIF27 GPAM PKP2 PALB2 ETFA STAT3 PSMF1 ABI2 NELFE H2BC26 DNAJB1 DUSP3 FGFRL1 H4C6 OR51Q1 FGF16 HSPB1 PIGF ISG20 ACTB H2AZ1 SKP1 GAR1 ADRA2B CTSB NEDD4L SH3GL1 NLGN2 BDKRB1 NEIL2 ALG1 NCSTN PPP2R5D GALC SLC18A2 CHST13 MDC1 ADCY6 BLM GSK3B PSMD3 H4C14 ACACA TLE3 AAAS ERCC6 YIF1A ADAMTS10 ACTR3 PIDD1 H1-5 PSMC3 PPP2R5A IGFBP5 RPS13 HPSE2 RRAGA CDKN1A SLC8A1 PLIN3 PCOLCE2 GRPEL2 MAP2K6 RAB43 NHP2 NUP42 TPMT KEAP1 KIDINS220 H2BC21 LOC102723407 MAN1A2 CCR3 DLL4 SKIL RAB11B TAF5L TAB2 PLK3 DLG3 H2BC13 SLC39A3 OPRD1 CCN2 COL6A6 ATRIP FGFBP2 SEC24A ARPC5 DLG4 ALOX12 NSUN6 PSMA8 SDC4 CCDC22 CTSV PSMD1 CUL5 LAMC1 MTMR6 ARF3 SULT6B1 CDC14B PRPF8 ERBB2 LRRTM2 TF FCSK FBXW11 IRAK2 CCNE1 PAXIP1 DYNLRB2 NUP62 PSME2 TRIP11 ORC2 RPGRIP1L PSMD6 IL1R2 MAPK7 CDK4 ARRB1 OTUD7B IDH3A BTC NRAS TP53 HEYL GNAI1 EPN2 CERS5 IGF1R ADCY1 ADM2 LCK GNGT1 FASN FANCC NUP214 AQP1 MYH11 PLEK AP2A2 COL4A3 MOCS1 RBP2 SUMO2 TRPM4 IFNG PSMD10 DYNLL1 AGBL1 POLR2L WDR45B NCOA2 PMM2 H2BC12L ELAVL1 UBA52 ARHGEF16 PRKAR1A H4C8 HSP90AA1 APOE SLC35A3 CYP2C19 TREM1 CBY1 H4C9 ITPR1 NEU1 MAML3 SF3A1 FKBP8 ITGAV GHSR RFC2 H2BC11 PPP1R13B POLR1D VCAN SNW1 MAP2K1 RANGAP1 CDC16 CAMK2G MOBP NRG4 GTF2E2 DEFB130B CEP76 TOPBP1 FLNB SCN10A SPTB TIMELESS YWHAZ DEFB136 RPS6 ATG4D H4C3 UNC5C PHC1 UBE2N HCN3 CCNB1 KMT5A PDYN AGO4 NUP133 ELOB ACAA1 EPHA8 FGF12 TFDP1 PATL1 CCP110 PSMB7 PSMB6 SLC29A3 NFYB PSME1 ADAMTS2 PSMB2 PLEC CPSF7 PSMD9 NEFL TTBK2 H2AJ SPTSSB ZNF350 POLR2C SFTPA1 ATP11C PSMD14 PRKAB1 RPS15A ARHGEF19 POLR2K RHOB HVCN1 PSMC1 KLF4 EEF1D EFEMP2 POLR2E CAMK2D PTK2B PLCG1 CD3D POLR2H COQ10B RPSA CASP2 GJB4 COL3A1 DUSP4 SEC23A ESRRA ECSIT CRNKL1 MRPL47 FRS2 ABCB6 PHGDH ATP6V0D2 PLG RXRA INHBA BMP2 IKBKB MARS2 NDUFAF3 ATP13A2 KCNH7 RPS27A TUBA4A TNFSF18 H2BC14 AKT3 ADAMTS15 DEK DNM3 TP53BP1 CSNK2A1 PRKAB2 GNG10 UTP15 ATG12 DERA BRIP1 NEDD1 FZD5 NECTIN4 RPS6KA1 POLE3 ZW10 PSMC6 RAB1A PSMA5 NUP205 NDC1 TUBB1 CDK7 RAB3GAP2 KIF3A PSME3 NCEH1 PSMA7 ATF4 XPA CCNA2 PTPN11 CDC20 INTS7 TXN STX1A BOLA2 BCO2 AVEN UBC CPSF4 PIP4K2C POM121 QTGAL PSMC2 UBB AKR1C4 CPN2 CENPF PCBP4 FGF19 RELA SEC16A SRD5A3 THOC2 AXIN1 NCOR2 PSMD11 LEMD2 HRAS SLC9A2 H2AC7 AKT1 HNF1B YES1 BPNT2 SKP2
Column: medi-104-e44002-s001.xlsx-Supplementary_table_6-Gene_42

Genes (405): TNNC2 H3-3A IFNA5 DNAJB9 MAPK14 PSMA5 PSME3 CHRNA4 MECP2 GNAI1 CACNA1C UBA5 H2AJ B3GNT4 DNA2 MLST8 MED13L RASGRF2 DDX21 PTPN11 HSP90AA1 CCL4 FGF10 SEC24D UBB H2BC5 PSMA3 KCNQ5 SEC61A1 ASF1A PPIE TAF13 OXT KIR2DL1 PSMD2 IL3RA IRS1 NFKBIA COL4A3 PIK3CA ARSH ABR USP42 ATP7A COG8 RPS13 COPS4 UQCRC2 AKR1B10 E2F1 POM121 RELB AXIN2 FXN NAPG LYN CDK9 CPLX1 SLC1A4 BORA RAB27B PROC RAD17 EMILIN3 FTSJ3 RHOU IRAK2 IGFBP1 H2BC13 QSOX1 HEY1 INTS3 COX7A2L SLC35B3 TRDN NUP107 GPD2 IL12A H4C6 GNG10 PSMA8 DVL3 RAB8A CDS2 KANK1 NCOR1 ITK POLR1D CDH18 EPHA10 SEM1 SYT11 ITGAV THY1 TUBA3C ELL TGS1 NEDD4 ERCC3 SGMS1 NUP188 ELK1 RAB4A VLDLR MMP7 RAB6A XPO1 CYP2S1 NCAM1 STAT3 TUBAL3 CHCHD2 PIK3R2 ADH1C P4HB GTF2H5 RBP1 APOH PSMD11 H2AC19 POM121C CRTC3 RAB11A RRAGB CTSZ GNE COL6A6 EREG USP2 RPL18 ASB9 ARHGEF9 TNFSF11 CHRNE NCKAP1L ARID1B MYO6 RPS27A RGMA OPRM1 DEFA1 ST6GAL2 CCNA1 H4C5 HRH3 KCNIP3 ADAMTSL4 FGD4 PAX3 FOXO3 NDUFV2 SYCP3 PDE11A PPP3CA SFRP1 GNB1 PSMD7 POLR2A ARPP19 H2AX RPA2 PSMB2 MPDU1 CPT1A DPEP2 PSMD9 RPL36 CASC3 KCNMB1 RFC4 PSMD6 PFN2 H4C3 TUBGCP4 XRCC3 CHM GABRB1 PSMA1 AP1G1 NCBP1 USP15 SARS2 SLC4A8 CDC25B TUBB4A EPRS1 AVP H2BC1 HDAC2 NINL COQ10A KL E2F4 SLC6A3 CCNE2 AZIN1 SEC13 PSMC3 HAUS8 VAV1 NUP42 SNRPD3 SAG PAOX ALDOB DGCR8 SYMPK RPS14 PUM1 SULT2A1 RAB3GAP2 ORC4 LSM11 AKT1 MRPL50 PSMC5 ADCY5 CSNK1D CYCS TXLNA IL1R1 CXCR4 TUBA1B ABCD3 HIF1A MAPK8 CHST15 VAV3 MMP19 GFAP CLDN19 PSMD14 LCE2B CAPZA1 CCND1 CNN2 TNRC6B ESYT1 PSMD4 SMURF2 KIF2A ITGB3BP TTF1 KSR2 MAP2K6 AXIN1 NDE1 TFRC COL2A1 FGF18 TRAF6 SKP2 PSMD5 H2BC15 TMED7 PAK2 LEO1 TBXAS1 TAF5 NUP98 FDX1 SLC25A19 RPLP1 RANBP1 PAPSS1 KRAS TUBB6 CD84 GMPR NCK2 H3C8 TRIM56 SMYD3 DLG3 FZD6 PAK1 SLC17A5 APBB1IP ALDH1B1 CALM1 HECTD1 ATF1 COL1A2 ABCC3 SPIDR NUP43 TRMT11 IRS2 PCGF2 DLGAP1 CRHR1 RNASET2 ELOA2 CSTF2 PPP2R1B UBA52 FRS2 NRAS MAP3K7 DCTN3 IKBKG CEP192 TRMT13 TDP2 ADCY4 PRKACG SAP30BP NLGN4X EXOC6 GLS2 AGO2 CTSA CCNT2 GRB2 NUP62 TAF4B H2BC17 COL3A1 BMP1 LDHC NUP35 IMMT CTDSP2 GAB2 BICD2 CTSC SCN8A GATAD2A NSL1 STAM2 NUP155 ACVR1C COL7A1 FGF5 AP1S1 UBE2D2 NR1D2 ATP1A1 BRD1 UBC CCNH KIF18A NFKB1 DDX23 DRD4 ORC3 SDC2 AP1M2 NALCN CCR4 TRMT9B OR8J3 H2BC21 GFRA2 POLA1 KAT5 PSMB6 AKT2 PSMB4 ELOVL6 H4C11 PLCD1 PSMD12 PIK3R5 PSMB5 POLE4 LSM3 LCN2 RPS9 CBX8 MAPKAPK5 SRF TUBA1A PRKAA2 F2 CREB1 ANO1 BCL9L SLC35B4 NUP54 POLD4 SMO CDK2 SOS1 CAMK2G RPL13A PDPK1 NUP210 HPSE NAPA ARPC2 TBC1D3 GNG7 UNC119B CDKN2A XRCC6 YWHAG MIB2 PIK3R3 MMP2 MUC15 AMACR PEX10 H4C15 NUDC
Column: medi-104-e44002-s001.xlsx-Supplementary_table_6-Gene_43

Genes (403): THBS3 GPRIN1 ADCY7 RNF168 H2BC26 ERBB3 UBC ARF3 C3 NCAN AP1M1 PIK3R1 TRIM48 HEXA NDUFB1 DYNLL1 STXBP3 SLC22A1 NUMB PANK2 GATA3 RPA2 IQGAP1 PLCG1 ROCK2 TDG DEFB113 MAP2K3 FGF22 POLR2L KDELR1 RAB13 CCR6 COL2A1 POGLUT1 RPS16 PPP2CA DCAF13 VAV1 PTPN11 ZNF420 MRPL15 PSMA4 RBBP7 MAP2K2 AKR1C4 DYNC1LI2 POLE ANAPC5 LMO2 RNASE7 SKP1 ITPR2 INPP5D TGFB2 PPP2R1B RPP40 CLCN7 INSR PTGES3 SUPT4H1 EIF2S3 AKT1 ORC3 PFKFB2 RAF1 PSMD6 PRKCA BMI1 SLC1A3 MYL12A H2BC13 SRC UIMC1 PPIA SFN CEP131 PPIB CCNA2 USP7 SLC47A1 C1S TAF1D H4C13 CUX1 STUB1 NUP43 UBB BCL2L1 TNFRSF8 SPP1 CALM1 RAB7B BABAM2 LUM SYT9 ELK1 NR2F1 ARL2 FGG COL28A1 SLC25A1 CHCHD3 MX2 ADAM9 DUSP4 PRIM2 H2BC11 MLST8 MFAP5 LAMB2 NID2 ACAA1 H4C8 GDNF IL1B ACTL6A TUBB1 TFIP11 CDC42 SEC61G PSMC1 TAF6 GTF2H4 DHCR7 PSMD11 PGR PSMC5 PSME4 SAR1B ADGRE3 UBQLN1 PRKAB2 LOC102723407 B3GNT5 PMPCA GNRHR AHCYL1 PLA2G4A IFNA16 BAG4 HS3ST3B1 KCNJ11 BPHL IFT52 PSME3 NCOR1 CENPL FGF23 H2AX CASK PSMB6 ADRA2C ODF2 TUBA1C RPS24 H3-3A CNN2 IQCE FGF2 NCOA2 PSMD4 H2BC5 SYK RPL31 SDC1 YES1 UBA52 ATP5PB CERS1 FGF3 NUP107 LPIN2 COX5B DOCK7 RING1 RNF8 PAK2 TACR1 H3C13 PSMA1 GPX4 GUCY2D ERBB4 POLR1B PAPPA2 STAG2 HRAS POLR2F TFG SSRP1 MCM2 CENPF WRN KIF3A EXOSC1 NUP35 RAC2 CYP3A5 H2BC12L THUMPD1 FGFR1 CXCL8 CSF2RA TUBB2A IGF2 GALNT2 FOXO1 MYBL2 GCC1 IKBKB NRAS RPS21 NCOA3 NUP210 SLIT3 CYP19A1 MAPK14 HES5 ATM SYT5 U2AF1 ITGB1 WDR5 PSMA6 UTP6 HDAC10 DKK4 PSMA5 TUBA8 PI4KB H3C8 BBS10 KIF26A CYP7A1 PQBP1 PMEPA1 ACTR1A PSMD8 GNAZ BGN RPL35 AGO3 BIRC5 ATG3 VHL MUC17 UNKL NPY RPS27A PPP2R5D ORC2 POM121C PTPN5 RPP14 TBP E2F1 FCGR2A SEH1L H4C14 SLC8A2 CEP152 CDC23 PTPN3 ARSG SFTPA1 DYNLT2 PSMD7 P2RX4 GSPT1 HIVEP3 PRKAR1A ITGB5 YWHAE PRKCB CSPG4 CCNA1 CAMK1 VRK1 ECT2 MED29 TUBG1 PPM1B NFKB1 GNG5 H2AB1 CNKSR2 GNGT2 H4C12 CUL4A EHMT2 ERCC3 ATP9A H4C4 MMP20 PPP6R3 BOLA2B PSMB7 TOP1 NUP214 ATP7A SPRR2G G0S2 CCR10 KRR1 MAP3K7 DDB2 HERC2 PSEN2 LYN PPP2R1A OS9 PSMC3 ATP5MC2 RBPJ CBX4 FASLG H2AZ1 ZFP36 GLI1 MAP2K5 RPL11 POLR2G HCFC1 BARD1 PSMD9 SC5D RAB14 SLC32A1 H4C16 ENPEP PDYN H3C12 BLOC1S1 PSMB4 H2AC7 REST ZC3H8 ENTPD1 ERN1 ESD H4C15 TUBB4B COPA COL3A1 KRAS LRIG1 KAT7 COL10A1 ARHGEF11 ACTG1 MYC RASA2 CCL3L1 NDUFB10 POLR2H GABRB3 AKT2 EXOSC2 RAE1 L1CAM TLE1 APOA1 YY1 GMPPA BRCA2 YWHAZ XPO1 KCNA6 CLDN3 ARRB2 PSMC2 OR5I1 PSMD10 CDK2 FTH1 CUL4B GPR143 RPA1 SATB1 POLR2D OTOA ADORA2A ST6GALNAC6 PSMD1 PTPN6 ORC6 GNB5 LDHAL6A RBX1 RUVBL2 CD44 PSMA2 NEDD4L SYCP2 H2BC17 SDK1 KALRN NCOR2 UBE2N RAB4B NUDT11 RAD23B
Column: medi-104-e44002-s001.xlsx-Supplementary_table_6-Gene_44

Genes (390): H1-2 H3C7 GSK3B FLRT2 PIK3R2 UBE2L3 TNKS WWP2 PARD6B AMDHD2 NOL6 SLC44A3 RYR1 CCNB1 FBXW9 GPC1 CHEK1 ELOB WNT5B PSMB5 RPS6 RAC1 PSMB6 AAK1 H2BC11 CYP1A2 TNRC6A EGFR PSME1 CAMK2A RHOA PSMD5 POLR2H RAB5A H2BC12 PPP3CB SOCS3 GNG2 PPCS EYA4 MAP2K4 SOS1 FGF7 UBA7 CDK12 RAB26 TUBA3C PRMT5 ATRIP PSMA6 PSMD1 MMP13 NSD2 BMX PSMF1 UBC EXOC3 MUC3A FCGR1A CXCL12 KLB HDAC2 RNF4 NEDD1 NUP62 ACLY ADCY8 CDK6 ANAPC1 NUP58 ARHGEF19 DPYSL4 SPR SRPRA H2BC14 TICAM1 RPL34 TCEA1 CACNA1F NMU H2BC1 APOM ARHGEF26 TMED7 TGS1 PSEN2 AHR ANAPC5 NPM1 UBB TRIM38 THOC6 H2AC7 PSMD13 SKP1 CDK5RAP2 PCK1 GLI3 CLDN2 HRAS LIN7C PIP5K1A H4C8 H1-5 ZAP70 NLN FGA PLCB4 PSMD7 TNC QSOX1 PIK3R4 CUL1 VAV3 EP300 PEBP1 OPN1LW ARHGAP10 ATG12 PLCG2 TAF15 FGF10 SEC61B FURIN BTC MMP24 CYTH2 MTAP MAPK11 KCNMB4 BMP1 IRAK1 EIF2S3 CYP4F11 IL1B KIF4B CTSL ECSIT PYGL AKT2 E2F3 H4C14 YWHAB H2AJ COPS3 KHK SYT12 ERCC3 CTTN NAA38 BPIFB6 DACT1 PRKAA1 CD80 NOP2 UBE2D3 ARFGAP1 SEM1 B3GALT6 PSMA1 B2M ATP6V1G3 TGFBR1 BCL2L11 INHBE FOXO3 RAN TUBB4B THSD7B HRH2 OR1F1 HCST CHTOP TUBB2B DUSP6 XIAP RPS5 HACE1 EPGN RAET1L MAML3 FDX1 H2AC19 CCNK PHAX ACTR10 PSMD3 BCL2 SHC2 NCOA3 PLEKHA2 NDUFB8 NUP153 ELF3 SLC17A5 PSMC2 PLK4 GRIA1 ACTL6A ATP9B AP1B1 TNFRSF1B CENPA NUP43 GNPAT FOXP3 PARP2 PSMB8 STAG2 H2BC26 EPHA7 ATF1 TKFC LTBP4 H4C3 SIN3A RAMP2 TUBB1 PSMC1 POP5 CHD3 CDKN1A GPKOW UBE2E1 RPS7 NUP88 VAV2 MFN2 H4C11 NOTCH2 CCNA2 RNF41 ADCY4 HNRNPF PSMD4 MCM4 NPHP4 BCL10 TRPC4 GPC6 NUP54 KRT84 CCNG1 MRPL24 RPS6KA2 PSMB7 POLR1C PSMD9 SCARB1 CLASP1 PPFIA3 BRPF3 KIF18A H3C6 MYO10 CDK13 BMI1 GATAD2A EAF1 LTA4H KCNJ1 PPP2R1B H2AC20 H2BC5 ERCC5 ALKBH5 LY86 H3-3B PSMD10 H2AB1 TACO1 MED9 SRP14 RPS27A ESRRA STAG1 EFNA5 PDE6A GLRA2 PIK3R1 NRG4 GABRA4 DENND1A NR2C2 GNS MECOM SYVN1 RFC4 IAPP VANGL2 TAF4B ITGB7 ATIC KDR IL3RA HSPA2 E2F5 DYNC1H1 CCL3 EIF3G CPTP KSR1 PDHB ST8SIA6 SNU13 LOC102723407 PSME3 USP9X TNFSF9 ST3GAL3 PAIP1 TUBA1B MLLT3 GOLGB1 HERC5 ST3GAL4 SDHB DYNC2H1 GTF2H4 SIN3B PDGFD SDHC CDC73 GTF2E1 VCL POLR2D COLEC10 PLPP2 PSMB4 EPB41L2 LDLRAP1 REPS1 CASP9 CXCR3 ABCC11 SEC24C POMT1 TRRAP ARSF PSME2 TERF1 PSMD2 RPS8 FGF17 MRPL4 ATP8B4 IRS1 UBE2Z ADCY6 SLC35A2 PKNOX1 APOA1 ORC4 NFKB1 CASQ2 PLK1 KIFC2 GORASP1 CSNK1D GRB2 TYSND1 TUBB4A PPP2CB RSU1 COL4A3 PPP2R5B SCT POLR2C DAG1 AIFM2 NDUFA12 CENPI GRK2 POLR2A ITGB3 ARAF PSMC5 SERPINB2 CRK COG2 RPS12 EGLN1 H2BC9 TUBA4A GCNT4 COPS5 LUM HSPA12B POLR2I OSBP
Column: medi-104-e44002-s001.xlsx-Supplementary_table_6-Gene_45

Genes (384): PTPN6 NCAN ST8SIA5 KIF21B H4C8 PSMB7 OMD GALNT13 AK7 ABAT H4C1 VASP PCK2 AKT2 TERF1 MAPK10 MGST3 PSMD9 ITGAX FTSJ1 EIF2S1 SOS1 CEP162 PSMB5 BCAP31 PROS1 CENPT RIGI CYP1B1 TP53 PPP2R5C NDUFA6 NCOA2 CD36 PHYH PCBP4 NDUFB3 COL6A5 FGD2 H3C12 PTK2 H4C13 POLR2F CCKBR POLR2G DHRS4 PDE6B H4C9 HYAL3 CLTC H2BC1 CLSPN PSMA6 NGF CHSY1 HUWE1 CDK1 LDHD KPNB1 COL24A1 BMS1 CDK7 RPS16 H2AC19 MTR DYNC1H1 AP3S1 BBS12 HSPH1 LMNB1 PIK3R1 PIK3CA ADCY5 NUP155 ACTL6A H4C6 H4C11 NRG3 PDPK1 LAMTOR5 YWHAZ PSMD6 NFATC2 CETN2 TGFB3 BMX NCOR1 BARD1 GTF2H5 TWIST1 ATP2A1 IFT140 RRAGB COL8A2 EZH2 DZIP1 ARRB1 SERPINC1 SAP130 HEY2 RBBP4 NUP43 FGF16 PSMF1 RHOBTB1 PIK3AP1 RPA2 HNRNPL POLH KIF3B H2AX PPP2R1A CD28 KCNK13 DUSP6 MCCC2 EIF1AX GUCY2F MC3R FUOM GRB2 RIMS1 FOLR1 CDC20 LMAN2L RPS13 SHC2 DLL1 BIRC5 PSMB2 PSMB10 H4C3 PSMA1 CSF2RA RAMP3 SGK3 ECSIT NR3C1 HNRNPA1 KNG1 TRPC6 SLX1A STAM POLK PSMA2 PSMD13 MUC20 NUP35 PRKCI HGS RBX1 SNRPE RAD1 RPS19 COPE IHH LRRTM4 PSMA8 ATP6V1C1 MMP2 MRGBP MIF ABCA6 KRAS RINT1 SEC11A PSMA7 PSMC3 C1GALT1C1 GNA14 NPLOC4 RPL27 POT1 SLN APC H2BC21 CD58 CALM1 NEU3 PSMB4 CYCS NFKBIA ICAM1 DCUN1D1 ABCC10 ZW10 SH3KBP1 ERCC6 SIK1 COPS8 TUBA3C PRODH NDUFS6 KPNA2 ACAD10 DERL1 NUP133 CD70 PSMD12 FKBP1B TCF4 GNG7 GJC2 GPC5 KL NRXN1 ARHGEF7 TXN MAPK11 ZWINT PKM KCND1 SNRPD1 BLM NUP153 PPP1R1B SLIT1 UBC CHD9 SKP1 BRAF COG3 PSMD2 RPS27A TUBA4B POM121C H3-3B PHC3 H2AZ1 FGF22 NUP98 RAB8A MRPL9 CHMP2B YAP1 EPHB4 HRAS NUP85 PSMB6 BMP2 PML CSNK1D ARRB2 DGAT2 PSMA5 SIGLEC9 ARHGEF17 NUP37 FBXO31 CAPNS1 RAB4A PSMD3 CCL3L3 RAC1 NUP93 NR2C2AP ELOC CTSA ARL2BP HES5 USP18 PRKACA H2BC12 DEFB116 GTF2F1 PSMC5 MED17 NUMA1 MCOLN3 PARD3 CERS2 GRN ANAPC1 PRKAB2 CPSF4 CDON RPS12 NDUFB5 BRAP TSPYL2 GBP5 GNB3 MTMR8 POLR2L POLA1 CCT6B PSMC2 H3C4 CCNE1 MED20 SFTPD PSMC6 IRF3 SMC3 ITPR3 MVK EXOSC2 H2BC26 KIF25 COL3A1 PIK3R2 DCTN4 TSEN34 EGFR IGF2R CYP4F22 NUP210 GLRB CENPW CCL27 PPP2R5A RPL26L1 CCZ1B PSMD1 GPC2 DNMT1 SEC13 NUP58 SLC39A1 PLA2G2D CYP2C18 ARHGEF3 MYD88 POLR2K BRS3 TBC1D15 TSPAN5 FGFR4 UBB MCM8 PSMD8 CHD3 RHOB CTNNB1 DNAJC6 PSME1 RAMP1 GNAT3 KRT82 FGF3 CNOT10 EAF2 DCTN3 NUP42 PICALM H2AC13 LPIN3 UBE2J2 RPA3 H4C15 RAD51 SLC36A1 PSMD14 CSNK1A1 KIF5B STOML3 RHOC CNGB1 PRKCZ APOA2 POLR2H TUBB2A CDC42 ART3 RPLP1 STAP2 CHMP7 FGB CYP19A1 LOXL4 ARF1 CFL1 MTM1 FZD5 RNASE3 OR2B2 NUP54 GAR1 LDHAL6B DLG2 POLE3 HDAC3 DCP2 H4C12
Column: medi-104-e44002-s001.xlsx-Supplementary_table_6-Gene_46

Genes (383): PSMA5 GTF2H2 SDCBP SLC2A1 RPS19 WRN OR2C1 CBX8 MYB H2AC18 TUBA3C DEGS1 DYNLL1 ANAPC11 PTPN11 WIPF2 UBE2L6 COA6 IPO8 RELA GTSE1 MMP3 LRRC7 CLSPN NGF SLC52A1 COL5A1 LSM1 RPS6KA6 EDN3 RCOR1 GSTA2 H4C6 GNAT2 RBSN CAPZA2 TIAM2 UNC93B1 RPA1 PTEN CDC45 FBXO32 ELOB NECTIN2 IL4 EXOC7 GRB2 NUP58 H2BC14 MRPS5 H2AB1 RPS6KA2 SNRNP70 ELK1 GNAQ SRC CENPK UBB PSMB11 LCE3D GTF2H1 H3-3A H4C12 ABCC4 PSME4 ATP6V1C2 SMAD4 ALDH3A1 TCF12 NXT1 AQP11 POLR2H SGSH RANGAP1 PFKL H2AC14 PSMD13 PCGF2 RAD50 IL13RA2 ATP2A2 FGD2 COPZ1 TFDP1 ADAMTS14 TOR1B OPN1LW NRTN GNG10 CCNH ANAPC1 PSMA2 DLG4 CDK2 CSNK2A2 SLC7A6 SYNE1 GTF2H5 CHEK2 PPP2R1B H3C12 TUBB3 FAM131B TAF5 DDX5 CD55 RPS13 SYS1 RHOU NDE1 GFPT1 PDGFRA GPX2 PSMB2 WTIP YKT6 RXRA CD109 IRAK2 LEMD3 GATA3 CCL5 PIK3CA MUC7 ADCY6 TUBA1A CYP1B1 ITGB1 CLTC STAT5B LAMTOR1 EREG KIRREL2 CDH2 IDUA NUP153 CBX2 COL4A3 NUS1 ABCG5 PLEKHA6 PSMD6 H4C16 SNUPN WNT5A PSMB7 SEM1 H3C4 CTR9 ERCC3 SOAT1 RPL18A MAPKAPK5 DCC STAG2 FOXK2 KCNJ10 RFC4 SNRNP35 CDC25B RPS9 NAPB TUBA3E PRKACG RPL3L APOC2 PSMC2 MAPT ISG15 GNG4 SPHK2 TLE1 PSMA6 CCNT1 RNASE6 RPS27A AGRN HAUS2 TRAPPC10 GOT2 BSG CD2 LRPPRC UBC POLR2D RAB31 CARM1 ACBD5 GABARAPL1 HTR2A NRAS MAPK1 FZR1 IFNGR2 CCL20 CTSL AHI1 H4C11 INPP5B RFC5 NSF FGFR2 REN TAF9 BYSL PSME3 PSMB6 SYN3 H4C14 H2BC17 TLR4 PELI2 PLPP5 HOMER1 CENPU FBXL7 TUBA4B SLC10A6 FGF14 PSMD2 GRIN1 ATP2B3 B3GNT8 PSMA8 FOS GPAM VCAN NUP214 P3H2 PRICKLE1 SUFU HES1 CAMKK2 HRAS USF2 REL KDELR2 BIRC2 ASPH CUL1 POLR2B NUP54 UBA52 CLU NSL1 MAPK3 TRMT5 PSMD12 CDC42 ICAM2 PSMA7 RPL32 MAPRE1 BUB3 APOA1 AP2A1 NDUFAF1 EIF3F CCNB1 ZNF830 PITPNA PPP2R1A H4C2 GCAT ATM RPS24 OPA1 RRP8 H2BC13 PSMD9 CENPL CCZ1 HAUS6 NDUFA13 H3C11 PDE1B CYP27B1 UBE2I PPP2CA TERF2IP MED1 CHAC2 U2AF1L4 PSMC5 UNC79 ABRAXAS1 CRTC3 HDAC3 TBL1X NTN1 CDKN2B BCAN KLC2 NDUFA8 POLR2A KCNIP2 DPYSL5 USP45 RHOA SPRY2 COL8A2 EIF2S1 CCP110 PSENEN TNRC6A PSME2 FGF18 CNKSR1 ARNT2 BTBD1 POMGNT2 H4C3 TUBB4B HDAC8 KANSL2 CARD9 DEFB115 SLC35A1 WNT2B PEX10 MAPK8 PEX13 POLDIP3 COL4A1 ARHGEF40 SPTBN1 ADCYAP1 TUBB2B PPARD SLC12A4 TRPA1 SFN MAP3K11 TNFSF14 TAF1D PYGB COL6A1 NDUFB11 WASF3 NUDC FGF20 PIK3CD H1-0 EDEM1 H2AC11 PSMD4 RDH5 CHMP2B ERBB4 FLT3LG H2AZ1 ABCG1 COL6A5 IFT56 SEH1L CUL7 TSLIG3B IFITM2 DENND2A RHNO1 CEP131 STEAP2 PSMA3 SNAP25 GNB3 TBL1XR1 XPA NUP88 PRKAR2A POLR1C IDH1 SMPD2 STK24 VAMP4 GAK ALG13 KCNJ16 PTPRJ UCK2 KPNA1 CHRNA3 CAMK2A FBXL19
Column: medi-104-e44002-s001.xlsx-Supplementary_table_6-Gene_47

Paper: PMC12384828 (part 8 of 21)
